Paper: PMC9207511
Gene lists read by software from the paper's tables and supplementary files (Rummagene). Names were converted to human gene symbols, whatever the organism studied; row order is not kept.

Column: DataSheet_1.docx-1-Target
Caption: were labelled using optimized concentrations of the required primary antibody or isotype control ( **Table S1**)  Click here for additional data file
Genes (12): CXCL11, EPSTI1, HERC5, IFI44L, ISG15, LY6E, MX1, MX2, RSAD2, SAA1, SAA2, SAA4
